Paper: PMC5612694
Gene lists read by software from the paper's tables and supplementary files (Rummagene). Names were converted to human gene symbols, whatever the organism studied; row order is not kept.

Column: pone.0185328.s002.xlsx-Sheet1-Table_S2_Primers_used_to_amplify_and_sequence_the_COX2_COX3_and_partial_sequence_of_HBA1_HBA2_and_HBB; pone.0185328.s003.xlsx-Sheet1-Table_S3_Nucleotide_diversity_of_each_gene_across_populations
Caption: by McCracken et al. [23]. All primers used in this study are listed in **S2 Table**  Primers used to amplify the COX2 and COX3 sequences, and to provide partial sequences of HBA1, HBA2, and HBB.(XLSX)  Click here for additional data file
Genes (5): HBA2 MT-CO3 HBB MT-CO2 HBA1
